Paper: PMC3634477
Source: Rummagene, which extracts columns of genes from supplementary tables. Genes are given as human symbols even where the study used another organism, and not in the table's order.

Column: ijms-14-05587.nxml--Target_gene
Caption: [61], which in turn suggests their potential diagnostic and therapeutic roles in anti-tumour immunity. **Table 3**  Tumour types with miRNA expression against gene targetsICAM1PTEN, BIMBCL2BAK1CHK1, p-CHK1SP1PLEXIN-B1VEGFCDH1FSCN1PTENFBXW7/hCDC4SP1, BCL-WRDXPHF10SMAD2ROCK1P27 or CDKN1BCREB1PTEN, AKT3, TIMP2PPP6CHIF-1αROCK2, EZH2MKI67DCK
Genes (7): SPI1 NOTCH1 ULBP1 FOXP1 LIN28A PLAG1 BCL2L11

Column: ijms-14-05587.nxml--Target_genes
Genes (17): SMAD2 BCL2 DCK MKI67 FSCN1 ROCK1 ICAM1 PTEN VEGFA RDX SP1 BAK1 PLXNB1 CDH1 PHF10 CREB1 PPP6C
